Gene lists read by software from the paper's tables and supplementary files (Rummagene). Names were converted to human gene symbols, whatever the organism studied; row order is not kept.

Genes (7): HIF1A, KDR, MAPK14, MET, MMP9, PPARG, SRC
Column: foods-13-00344.nxml-Table_2-Composition

Paper: PMC10815645
